Paper: PMC11535737
Source: Rummagene, which extracts columns of genes from supplementary tables. Genes are given as human symbols even where the study used another organism, and not in the table's order.

Column: tau-13-10-2180-supplementary.pdf-1-Gene_symbol
Genes (41): MSTO1, RAD51D, BNIP3, CCDC13, MYL6B, HDAC1, TPRKB, SEC61A2, ABI3BP, MT1H, MRPL9, ANKRD65, HNF4A, AGAP1, WDR27, CLDN3, SYNGR3, HRG, PLEKHA2, VCF2, KANK3, MNS1, KIF26A, CTNNBIP1, ANKRD6, TEX30, SLC16A1, ADM, C1QTNF3, AURKA, MED31, NBPF15, OGG1, DALRD3, RAB23, KIF9, ITGAE, XYLB, PTBP2, IDS, NT5C3B

Column: tau-13-10-2180-supplementary.pdf-2-Gene_symbol
Genes (63): PAQR4, PCDH12, MIOX, SPAG5, MYBL2, NOS3, PYCR1, ALOX15B, PTH1R, HOXD11, RETREG1, TFAP2A, FZD7, RASGRF2, AURKB, HSPB6, C16orf89, PSAT1, SACK1F, VEGFA, TOP2A, DPYSL3, CENPH, TMEM171, CACNA1C, PRSS35, CDT1, RGS5, KLK6, CLDN3, ASPN, HOXD10, CHIT1, SLC39A8, NOTCH3, LINGO1, MYH11, ENO2, SERPINH1, C19orf33, ANO1, MFAP4, CNN1, NRN1, UBE2C, IL15RA, INSYN1, COL12A1, FLRT2, NOVA2, FOLH1, USH1C, HOXA11, PTGIS, CPNE5, P4HB, ADCY2, SLC6A20, PRAM1, RASL11B, NR2F1, LBP, SCN1B

Column: tau-13-10-2180-supplementary.pdf-3-Gene_symbol
Genes (5): SOX6, MPP7, KIF13B, FREM2, ANK3
